Paper: PMC6823878 (part 1 of 2)
Source: Rummagene, which extracts columns of genes from supplementary tables. Genes are given as human symbols even where the study used another organism, and not in the table's order.

Column: Table_2.XLSX-Probe_111-Unnamed_2
Caption: discovery cohorts for stratifying low-risk and high-risk patients (Figure 1C, Supplementary Figure S1, and **Supplementary Table S2**)  Click here for additional data file
Genes (53): ADARB1, ADRB1, AKT1, APC2, APCDD1, ATMIN, BCL2, BCL2L10, BCL2L11, BCL2L15, BRCA2, C1QTNF1, CDK6, CEP43, CTNNB1, DAXX, DYNLRB1, EGFR, EPAS1, ERBB2, FAT1, FGFR1, FLCN, GABRB1, GRB10, GRB14, PMS2, PPARG, PPARGC1B, RAC1, RB1, RBPMS2, RNF114, RNF126, RNF13, RNF166, RNF170, RNF175, RNF180, RNF19A, SCARB1, SNAPC2, STAT3, TP53, TP53INP2, TSC2, TSC22D3, TSC22D4, URB1, ZKSCAN8, ZNF133, ZNF148, ZNF185

Column: Table_2.XLSX-Probe_111-Note; Table_2.XLSX-Annotation-Input_ID; Table_2.XLSX-Annotation-Gene_Symbol
Caption: discovery cohorts for stratifying low-risk and high-risk patients (Figure 1C, Supplementary Figure S1, and **Supplementary Table S2**)  Click here for additional data file
Genes (57): ADARB1, ADRB1, AKT1, APC2, APCDD1, ATMIN, BCL2, BCL2L10, BCL2L11, BCL2L15, BRCA2, C1QTNF1, CDK6, CEP43, CTNNB1, DAXX, DYNLRB1, EGFR, EPAS1, ERBB2, FAT1, FGFR1, FLCN, GABRB1, GATM, GRB10, GRB14, PLPP1, PMS2, PPARG, PPARGC1B, RAC1, RB1, RBPMS2, RNF114, RNF126, RNF13, RNF166, RNF170, RNF175, RNF180, RNF19A, SCARB1, SNAPC2, SPACA5, STAT3, TP53, TP53INP2, TSC2, TSC22D3, TSC22D4, URB1, ZKSCAN8, ZNF133, ZNF148, ZNF182, ZNF185

Column: Table_2.XLSX-gene-probs-TSC22D3; Table_2.XLSX-gene-probs-TSC22D3_1
Caption: discovery cohorts for stratifying low-risk and high-risk patients (Figure 1C, Supplementary Figure S1, and **Supplementary Table S2**)  Click here for additional data file
Genes (56): ADARB1, ADRB1, AKT1, APC2, APCDD1, ATMIN, BCL2, BCL2L10, BCL2L11, BCL2L15, BRCA2, C1QTNF1, CDK6, CEP43, CTNNB1, DAXX, DYNLRB1, EGFR, EPAS1, ERBB2, FAT1, FGFR1, FLCN, GABRB1, GATM, GRB10, GRB14, PLPP1, PMS2, PPARG, PPARGC1B, RAC1, RB1, RBPMS2, RNF114, RNF126, RNF13, RNF166, RNF170, RNF175, RNF180, RNF19A, SCARB1, SNAPC2, SPACA5, STAT3, TP53, TP53INP2, TSC2, TSC22D4, URB1, ZKSCAN8, ZNF133, ZNF148, ZNF182, ZNF185

Column: Table_3.xlsx-GeneAnnotation-Gene_ontology_analysis_for_genes_from_3_000_methylation_differential_probes_between_high_and_low_risk_GBM_groups
Caption: and low-risk GBM tumor groups. 1,768 genes of the 3,000 most significant methylation probes (**Supplementary Table S3**)  Click here for additional data file
Genes (1685): ABCC1, ABCC3, ABCC4, ABCC5, ABCD1, ABCG1, ABL2, ABLIM2, ABR, ACAA1, ACACA, ACAD8, ACADS, ACAP2, ACER3, ACOT12, ACOT7, ACOT8, ACP5, ACRBP, ACSBG2, ACSL3, ACSL6, ACSM3, ACSS2, ACVR1B, ACVR1C, ADCK2, ADCY4, ADCY7, ADCY9, ADD2, ADGRA1, ADGRB1, ADGRB2, ADGRG1, ADIPOR1, ADIRF, ADORA1, ADPRH, ADSS1, ADTRP, AEBP1, AFAP1, AGAP1, AGER, AGO2, AGPAT2, AHDC1, AHNAK, AHNAK2, AJUBA, AK2, AK5, AK8, AKAP12, AKAP13, AKR1B1, ALAS1, ALDH1L2, ALDH3A1, ALDH3B1, ALDOA, ALOX5, ALPK3, ALPL, ALS2CL, AMBRA1, AMIGO2, AMPD3, AMZ1, ANAPC16, ANGPT4, ANKH, ANKRD11, ANKRD13D, ANKRD27, ANKRD33B, ANKRD44, ANKS1A, ANO6, ANO8, ANP32A, ANP32B, ANTXR1, ANXA6, AP1S1, AP2B1, AP3D1, APBA2, APBB1, APC2, APLP2, APOBEC3G, APPL2, AQP2, AQP5, ARF1, ARF3, ARFGEF1, ARHGAP10, ARHGAP25, ARHGAP26, ARHGAP29, ARHGEF10, ARHGEF10L, ARHGEF3, ARHGEF4, ARHGEF7, ARID1A, ARID1B, ARID3A, ARIH2, ARMC2, ARMC7, ARMC8, ARMC9, ARMH1, ARPC2, ARSB, ARVCF, ASAP3, ASGR1, ASPHD2, ATG13, ATP1A1, ATP5MC2, ATP6V0E1, ATP8B2, ATXN1, ATXN1L, ATXN7L3, AVEN, AVIL, AVPI1, B3GALT4, B3GAT2, B4GALT4, BABAM2, BACH2, BAG6, BAHCC1, BAIAP2, BANP, BBS9, BCAP31, BCAS3, BCAT1, BCL11B, BCL2, BCL2L12, BCL2L14, BCL6B, BCL7A, BCOR, BDH1, BEGAIN, BICD1, BLCAP, BLVRA, BLVRB, BMF, BMP4, BMPR1B, BNC2, BPHL, BRF1, BRI3, BRSK2, BSN, BST2, BTBD1, BTBD19, BTBD7, BTBD9, BTN3A3, BTRC, BUB1, C10orf90, C10orf95, C16orf54, C19orf38, C1QTNF4, C1QTNF7, C1QTNF8, C1RL, C1orf52, C1orf53, C22orf15, C2CD2, C2CD4A, C6orf136, C6orf47, C6orf89, CA5A, CA5B, CA7, CABCOCO1, CABLES1, CACHD1, CACNA1F, CACNB3, CACUL1, CALHM2, CALR, CAMK1D, CAMK2G, CAMKK1, CAMTA1, CANT1, CAPZA1, CARD19, CARS1, CASKIN1, CASP6, CASP8, CASS4, CATSPERT, CBARP, CBFB, CBL, CBLN3, CCDC12, CCDC122, CCDC146, CCDC185, CCDC22, CCDC40, CCDC47, CCDC71, CCDC85C, CCDC88C, CCDC92, CCL26, CCN1, CCN2, CCNE1, CCNJL, CCNY, CCNYL1, CCSER2, CD101, CD109, CD226, CD28, CD58, CD68, CD74, CD9, CD93, CDC42, CDC42BPB, CDC42SE1, CDH4, CDHR1, CDKN1A, CDKN1C, CDKN2D, CDKN3, CDS1, CDYL, CEACAM16, CEBPA, CELF1, CENPM, CENPP, CERK, CERS6, CES3, CETP, CFAP20, CFAP90, CHADL, CHD6, CHD7, CHLSN, CHP2, CHRD, CHRM5, CHST11, CHST12, CHST6, CHST9, CITED4, CKLF, CLDN11, CLIP4, CLMN, CLMP, CLOCK, CLPB, CLPTM1L, CLTC, CLTCL1, CMIP, CMSS1, CMTM7, CNDP2, CNMD, CNNM2, CNPY1, CNTFR, COG2, COL16A1, COL18A1, COL20A1, COL24A1, COL26A1, COL4A1, COL4A2, COL7A1, COL8A1, COL9A2, COL9A3, COPRS, CORIN, CORO1A, CORO1C, CORO6, CORO7, COTL1, COX10, COX14, COXFA4L2, CPD, CPEB3, CPT1A, CR1, CRABP2, CRACR2A, CREB3L2, CREB5, CREBBP, CRHR1, CRIP2, CRYAA, CSK, CSNK1G3, CSPG5, CSRNP1, CSRP1, CTBP1, CTBP2, CTDSP2, CTDSPL, CTNNA2, CTNNAL1, CTNNB1, CTNNBIP1, CTNND2, CTSA, CTSW, CTSZ, CUX1, CXCL3, CXXC5, CYB561, CYFIP2, CYP26B1, CYP7B1, CYSTM1, DAGLB, DALRD3, DAPK1, DAXX, DAZAP2, DBNDD2, DBX1, DCAF12, DCBLD1, DCHS1, DCHS2, DCPS, DCUN1D1, DDAH2, DDHD1, DDR1, DDX17, DDX6, DEDD, DEDD2, DEGS2, DENND11, DENND1B, DENND2A, DENND2B, DENND2D, DENND3, DENND4B, DGKA, DGKD, DGKZ, DHRS12, DHX16, DHX29, DHX34, DIDO1, DIP2C, DIPK2B, DISC1, DKK3, DLEC1, DLG1, DLGAP1, DNAAF5, DNAH3, DNAI2, DNAJB6, DNAJC5, DNASE1L1, DNMT3A, DOK1, DOP1B, DPF3, DPM2, DPP6, DQX1, DRC1, DRC10, DRC8, DSC2, DSCAML1, DSE, DSTYK, DTWD2, DUOX1, DUOXA1, DUSP1, DUSP2, DYNC1H1, DYRK2, E2F6, EAF1, EBPL, ECE1, ECM2, EDARADD, EDEM1, EEF1A2, EEF2KMT, EEFSEC, EEIG1, EFHD2, EFNB2, EFR3B, EGFLAM, EGFR, EHD1, EHMT1, EHMT2, EIF2AK2, EIF3K, EIF4H, ELF1, ELK3, EMC8, EMID1, EMILIN3, EML1, ENOSF1, ENPP6, ENTPD2, EP400, EPAS1, EPHB1, EPHB3, EPOP, EPS15L1, EPSTI1, ERAS, EREG, ERGIC1, ERI3, ERLIN1, ESRRG, ESYT2, ETNK2, ETV5, ETV6, EVI5L, EVL, EXD3, EXOC4, EXOSC7, EZR, F2R, F2RL1, FAH, FAM131B, FAM167B, FAM193B, FAM222A, FAM24A, FAM91A1, FARP1, FAT3, FAXC, FBRSL1, FBXL13, FBXL19, FBXL4, FBXL7, FBXO2, FBXO4, FBXO42, FBXO44, FBXW11, FCER1G, FCHO1, FCHSD2, FERMT3, FES, FGD2, FGFBP2, FGFRL1, FHAD1, FHIP2A, FHIT, FHL1, FHL3, FILIP1L, FITM1, FKBP4, FKBP5, FLAD1, FLNC, FLOT1, FLT1, FLT4, FMN2, FMNL2, FNBP1, FNIP2, FNTB, FOXD4L6, FOXJ1, FOXJ2, FOXK1, FOXK2, FOXN3, FOXN4, FOXP1, FOXRED2, FPGS, FRRS1, FSTL1, FTH1, FTSJ3, FXR2, FYN, FZD5, FZD6, G0S2, GABBR1, GABRR1, GALE, GALNT2, GALNT6, GALNT7, GAMT, GAREM2, GAS7, GASK1B, GATD3, GCNT2, GCSAML, GDE1, GFAP, GFOD1, GGCX, GHDC, GIGYF2, GIMAP5, GIMAP8, GIPC1, GJB6, GLI3, GLO1, GLRX, GLUL, GMEB1, GMFG, GNA11, GNAI2, GNAO1, GNB5, GNG12, GNRH2, GOLGA3, GOLM1, GPANK1, GPD2, GPER1, GPR158, GPR31, GPR62, GPR84, GPRC5C, GPRIN3, GPSM3, GPX1, GPX3, GRAMD1A, GRAMD2A, GRB10, GRB2, GRIK4, GRIN2C, GRIN2D, GRK2, GSDMD, GSDME, GSR, GSTP1, GSX2, GTF2I, GTF3C1, GUCY1B1, GYS1, GZMM, HADH, HAPLN3, HAPSTR1, HCLS1, HCRTR2, HDAC1, HDAC3, HDAC4, HDAC7, HDLBP, HEATR5B, HELB, HELZ, HHIPL1, HIC2, HIP1, HIPK1, HIPK2, HK2, HLA-DMB, HLA-DPB1, HLA-E, HLA-F, HLX, HMCES, HMGA1, HMGN4, HNRNPUL1, HOXC4, HOXC5, HOXC6, HSD17B8, HSP90AA1, HSPB1, HTR3A, HTR3D, HTT, HYDIN, IBTK, ICA1, ICAM2, ICE2, IDH2, IDNK, IER3, IER5, IFFO2, IFI30, IFNAR1, IFNGR1, IFNGR2, IFRD1, IGDCC4, IGF1R, IGF2R, IGFBP2, IGFBP7, IGFL3, IGFLR1, IGSF11, IL12RB2, IL13, IL15, IL17D, IL17RE, IL18BP, IL1R2, IL1RAP, IL4R, IL6R, ILDR1, IMPA2, INF2, INMT, INO80, INPP4A, IPCEF1, IQGAP3, IQSEC2, IRF2, ITCH, ITGA1, ITGA4, ITGAE, ITGB1, ITGB5, ITM2B, ITM2C, ITPK1, JADE2, JAK1, JAK3, JARID2, JDP2, KANSL3, KAT6A, KAT8, KCNA3, KCNC4, KCNG1, KCNH2, KCNJ11, KCNQ1, KCNQ4, KCNV1, KCTD2, KCTD7, KDELR2, KDELR3, KDM2A, KDM2B, KDM4B, KHNYN, KIAA0930, KIAA1549, KIAA1614, KIF13A, KIF13B, KIF14, KIF26B, KIFC3, KIRREL1, KL, KLC1, KLF7, KLF8, KLHL23, KLHL26, KLHL31, KLHL36, KMO, KMT2A, KPTN, KREMEN1, KRI1, KRT6A, KSR1, L3MBTL2, LACC1, LAG3, LAIR1, LAPTM4A, LARP1, LASP1, LAT, LCLAT1, LCOR, LDAF1, LDHA, LDLRAD4, LENEP, LENG8, LETM1, LFNG, LGALS8, LGMN, LGR6, LHFPL2, LHFPL6, LHPP, LHX2, LHX8, LIF, LIMA1, LIMCH1, LIMD2, LIMK2, LINGO4, LLGL2, LMF1, LMTK2, LNX1, LOXL1, LOXL2, LPCAT1, LPIN3, LPP, LPXN, LRATD1, LRCH4, LRP5, LRPAP1, LRRC17, LRRC3B, LRRC69, LRRC74A, LRRFIP1, LSM2, LSM4, LTBP3, LUC7L2, LY6G5C, LYL1, LYN, LYPD6, LYRM1, LYSMD1, LZTS1, LZTS2, MACF1, MACROD1, MACROD2, MACROH2A1, MAD1L1, MADD, MAFA, MAFG, MAFK, MAK16, MAL, MAN1B1, MAN1C1, MAN2A2, MANEAL, MAP1B, MAP1LC3A, MAP1S, MAP3K11, MAP3K8, MAP4K1, MAP4K2, MAP4K4, MAP6D1, MAP7D1, MAPK12, MAPK4, MAPT, MARK2, MARVELD1, MAVS, MB21D2, MBNL1, MBNL2, MBOAT1, MCF2L, MCFD2, MCM2, MCPH1, MDC1, MED12L, MED13L, MED21, MEF2D, MEGF8, MEIS1, METRNL, METTL22, METTL24, MEX3D, MFHAS1, MFN2, MFSD12, MFSD2A, MGAT1, MGAT4B, MGAT5, MGAT5B, MGRN1, MICOS10, MICU2, MID1IP1, MIDEAS, MINDY4, MKLN1, MKNK2, MLLT1, MMP15, MNT, MOB3A, MPIG6B, MPO, MPP4, MPRIP, MRC2, MROH6, MRPL16, MRPL20, MRPS24, MSH5, MSI2, MSRA, MST1R, MSX1, MTA1, MTCL2, MTF1, MTHFR, MTNR1A, MTSS1, MTURN, MUCL3, MVB12A, MVB12B, MYB, MYBPH, MYCBP2, MYEOV, MYH10, MYH9, MYL6, MYL9, MYLK, MYO10, MYO1C, MYO1G, MYO9B, MYOM1, MYOM2, N4BP1, NACC2, NADK, NANOS1, NANS, NAPG, NAT1, NAV1, NAV2, NBEAL2, NCAM1, NCKAP1L, NCLN, NCOA2, NCOR2, NDFIP2, NDRG2, NDST1, NDUFAF3, NDUFC1, NDUFC2, NDUFS8, NECAB1, NEDD9, NEURL1B, NEURL2, NFAT5, NFATC3, NFIA, NFIC, NFIX, NFKBID, NFKBIE, NFKBIZ, NGFR, NHSL1, NINJ2, NIPSNAP3B, NISCH, NLK, NLRC5, NLRP1, NLRP7, NMNAT1, NOD1, NOD2, NOP14, NOP2, NOP58, NOSIP, NOSTRIN, NOTCH1, NOTCH3, NOTUM, NOVA2, NOXA1, NPC1, NPHP4, NR1H3, NR2C1, NR2E1, NR3C1, NRCAM, NRIP1, NRROS, NRXN1, NRXN2, NSD3, NSUN5, NT5C, NT5C2, NT5E, NTM, NTNG1, NUBP1, NUCKS1, NUDCD3, NUDT1, NUDT4, NUP153, NXF1, ODF2L, OGDH, OLFML2A, OLIG3, OPCML, ORAI3, OSBPL10, OSBPL5, OSBPL6, OSM, P2RX4, P2RY11, P2RY12, P2RY13, P2RY14, P3H1, P4HA2, PACRG, PACS1, PACS2, PADI2, PAG1, PAIP1, PAK2, PAK6, PALLD, PAMR1, PANX1, PARP15, PARVA, PARVG, PAX6, PBX1, PBX2, PCBP2, PCDHA12, PCDHA6, PCDHA7, PCDHB16, PCDHB8, PCGF3, PCGF5, PCNT, PCTP, PDE3B, PDE4DIP, PDE6B, PDE8B, PDGFB, PDPK1, PDXDC1, PDZRN3, PEA15, PEAK1, PELO, PER2, PEX14, PGD, PGM1, PHC2, PHF1, PHF11, PHF12, PHF21B, PHGDH, PHLDA3, PHLDB2, PHRF1, PHYKPL, PI4KA, PI4KB, PIK3CD, PIM3, PIP4K2A, PIP5K1C, PITPNB, PITPNM1, PITPNM2, PKN1, PLA1A, PLAAT2, PLBD2, PLCE1, PLEKHA2, PLEKHA4, PLEKHB1, PLEKHG3, PLEKHG6, PLEKHG7, PLEKHH3, PLEKHJ1, PLEKHO1, PLEKHO2, PLIN5, PLOD2, PLOD3, PLSCR3, PLXNA2, PLXNB2, PLXND1, PNKD, PNMT, PNP, PNPLA2, PNPO, POFUT3, POR, POU2AF3, PPAN-P2RY11, PPCDC, PPFIBP2, PPM1F, PPM1H, PPM1M, PPP1R10, PPP1R14A, PPP1R15A, PPP1R16A, PPP1R26, PPP1R3G, PPP2CB, PPP2R2A, PPP6R1, PPP6R3, PRAM1, PRCC, PRDM2, PRELID1, PRIMA1, PRKAA1, PRKACA, PRKAG2, PRKAR1B, PRKCA, PRKCE, PRKCZ, PRKD1, PRKN, PRKRIP1, PRMT3, PROM1, PRPF38B, PRPH, PRPS2, PRR12, PRR5L, PRRC2A, PSMA1, PSMB8, PTGR1, PTHLH, PTK2, PTK6, PTPN14, PTPN22, PTPN6, PTPRE, PTPRU, PWWP2B, PXDC1, PXK, PYCARD, PYM1, QTGAL, RAB1A, RAB24, RAB29, RAB31, RAB37, RAB42, RAB6B, RAB7A, RAB8B, RAC1, RACK1, RADIL, RAI1, RALB, RALGDS, RAP1GAP, RASA3, RASD2, RASIP1, RASL11B, RASSF5, RBM20, RBM45, RBM6, RBMS1, RBP1, RBSN, RCAN3, RCC2, RECQL5, REEP4, RELL2, RELT, RERE, REST, RFX8, RGL1, RGL2, RGMA, RGS14, RHBDL3, RHEB, RHOG, RIN2, RIN3, RNF167, RNF170, RNF185, RNF19A, RNF2, RNF214, RNF216, RNF34, RNF44, ROBO4, RORC, RPL27A, RPRD2, RPS18, RPS6KA2, RPTOR, RREB1, RSPH14, RTN4RL2, RUBCNL, RUFY1, RXFP3, RXRA, RYBP, S100A10, S100A4, S100A6, S100B, S100P, S1PR4, SACK1F, SAFB, SAMD14, SAMD4A, SAMM50, SASH1, SAT2, SAXO1, SAXO5, SCAMP2, SCARB1, SCHIP1, SCIMP, SCN4B, SDC3, SDHC, SEC14L1, SECTM1, SELPLG, SEMA3C, SEMA3E, SERF2, SERPINE2, SERTAD2, SESN1, SETD1B, SEZ6, SFMBT1, SFN, SFRP1, SH2B1, SH2B3, SH3BP4, SH3BP5L, SH3PXD2A, SH3RF1, SHB, SHBG, SHFL, SHISAL2A, SIGLEC10, SIGLEC15, SIK3, SIM2, SIPA1L3, SIRT5, SKI, SLA, SLA2, SLC12A6, SLC13A5, SLC15A3, SLC16A3, SLC17A5, SLC17A9, SLC19A1, SLC22A11, SLC22A3, SLC22A4, SLC25A32, SLC25A40, SLC26A1, SLC26A4, SLC26A9, SLC27A3, SLC29A1, SLC2A5, SLC2A6, SLC35B4, SLC36A1, SLC37A4, SLC38A1, SLC38A10, SLC38A2, SLC39A11, SLC43A2, SLC47A1, SLC4A8, SLC51A, SLC67A2, SLC6A11, SLC6A12, SLC6A6, SLC9A3, SLC9A7, SLITRK5, SLX1A, SLX1B, SMAD2, SMAD3, SMAD5, SMAGP, SMAP1, SMG6, SMURF1, SMYD3, SMYD5, SNRNP48, SNTB1, SNX20, SNX21, SNX29, SNX8, SNX9, SOAT1, SOAT2, SOCS1, SORBS1, SORCS2, SOWAHC, SOX13, SPART, SPATA12, SPATA3, SPATA32, SPEG, SPG21, SPI1, SPINDOC, SPIRE1, SPMIP4, SPN, SPON2, SPOP, SPRED1, SPRED2, SPRED3, SPSB1, SPTBN1, SPTBN4, SRCIN1, SREBF1, SRGAP1, SRRM1, SRRT, SSBP4, SSC4D, SSH2, SST, ST3GAL1, ST6GAL1, ST6GAL2, ST6GALNAC2, STAP1, STARD10, STAT3, STAU2, STIM1, STIMATE, STING1, STK10, STK17A, STK35, STOML1, STX1A, STX1B, STX6, STX7, SULT1A3, SURF4, SUSD2, SUSD3, SUSD6, SVOPL, SYBU, SYNGAP1, SYNJ2, SYNPO, SYT17, SYT6, SYTL3, TAB2, TAF1B, TAF4, TAL2, TANC1, TANC2, TAP1, TAPBP, TAPT1, TBC1D1, TBC1D10A, TBC1D14, TBC1D24, TBC1D2B, TBCD, TBKBP1, TBL1X, TBL1XR1, TBPL1, TBR1, TCEANC2, TCTA, TDRP, TEAD1, TEAD2, TEC, TECPR1, TEK, TENM4, TESC, TESPA1, TET2, TFAP2A, TFDP1, TG, TGFB1, TGFBR1, TGFBR3, TGFBRAP1, TGIF2, TGOLN2, THADA, THAP4, THEMIS2, THOC7, THRB, THUMPD2, THUMPD3, TIAM2, TIE1, TIMP2, TIPE1, TIPE2, TIRAP, TK2, TKT, TLN1, TLNRD1, TLR1, TLR2, TMBIM1, TMEM126A, TMEM130, TMEM140, TMEM145, TMEM154, TMEM163, TMEM178A, TMEM181, TMEM183A, TMEM196, TMEM223, TMEM255A, TMEM37, TMEM59, TMEM63A, TMEM64, TMEM94, TMPO, TMPRSS9, TMUB1, TNFRSF10A, TNFRSF1B, TNFRSF4, TNFRSF8, TNFSF12, TNFSF12-TNFSF13, TNIK, TNK2, TNNC2, TNS3, TNXB, TOLLIP, TOM1L2, TOMM20L, TOMM40L, TOX3, TP73, TPCN2, TPM4, TPPP3, TPRA1, TPST1, TRA2B, TRABD, TRAF1, TRAF3, TRAK1, TRAM2, TRAPPC5, TRERF1, TRIB1, TRIM13, TRIM14, TRIM26, TRIM27, TRIM56, TRIM69, TRIO, TRIP10, TRMT10C, TRNP1, TRPC4AP, TRPM6, TRPV2, TRRAP, TSC22D4, TSKS, TTBK1, TTC19, TTC39B, TTC7A, TTL, TTLL4, TUBGCP2, TUBGCP6, TULP2, TUT4, TXNDC11, TXNRD1, U2AF1, UBA7, UBAC1, UBASH3B, UBE2D3, UBE2QL1, UBE3C, UBR2, UBR5, UCN2, UCP3, UFD1, UGGT1, UGP2, UHRF1, ULBP3, UNC13D, UNC5B, UNC5D, UNKL, UPF1, USF2, USP10, USP22, USP3, USP30, USP36, USP7, VARS1, VASH1, VAT1, VAV2, VDAC2, VILL, VIPR2, VMP1, VNN2, VPS13D, VPS25, VPS37D, VPS45, VPS52, VPS54, VSIG8, VWA3B, VWA7, WBP1L, WBP2, WDFY1, WDR1, WDR43, WDR44, WDR59, WDR87, WFDC10A, WFDC9, WIPF1, WIPI2, WNT11, WNT5A, WNT7A, WRNIP1, WWC2, WWP1, XPO6, XRCC5, XXYLT1, YDJC, YEATS2, YIF1A, YPEL2, YPEL5, YWHAG, ZBTB12, ZBTB16, ZBTB17, ZBTB20, ZBTB22, ZBTB38, ZBTB4, ZBTB47, ZBTB48, ZBTB7A, ZBTB7B, ZC3H12A, ZCCHC8, ZDHHC1, ZDHHC22, ZEB1, ZEB2, ZFAND3, ZFHX3, ZFYVE28, ZGLP1, ZIC4, ZMIZ1, ZNF318, ZNF337, ZNF341, ZNF362, ZNF366, ZNF467, ZNF511, ZNF536, ZNF609, ZNF644, ZNF652, ZNF687, ZNF697, ZNF703, ZNF710, ZNF746, ZNF777, ZNF791, ZNF821, ZNF827, ZNF860, ZNF862, ZNHIT1, ZNRF2, ZP1, ZPBP, ZSWIM3, ZSWIM7, ZXDC, ZZEF1

Column: Table_3.xlsx-GeneAnnotation-Unnamed_6
Caption: and low-risk GBM tumor groups. 1,768 genes of the 3,000 most significant methylation probes (**Supplementary Table S3**)  Click here for additional data file
Genes (1689): ABCC1, ABCC3, ABCC4, ABCC5, ABCD1, ABCG1, ABL2, ABLIM2, ABR, ACAA1, ACACA, ACAD8, ACADS, ACAP2, ACER3, ACOT12, ACOT7, ACOT8, ACP5, ACRBP, ACSBG2, ACSL3, ACSL6, ACSM3, ACSS2, ACVR1B, ACVR1C, ADCK2, ADCY4, ADCY7, ADCY9, ADD2, ADGRA1, ADGRB1, ADGRB2, ADGRG1, ADIPOR1, ADIRF, ADORA1, ADPRH, ADSS1, ADTRP, AEBP1, AFAP1, AGAP1, AGER, AGO2, AGPAT2, AHDC1, AHNAK, AHNAK2, AJUBA, AK2, AK5, AK8, AKAP12, AKAP13, AKR1B1, ALAS1, ALDH1L2, ALDH3A1, ALDH3B1, ALDOA, ALOX5, ALPK3, ALPL, ALS2CL, AMBRA1, AMIGO2, AMPD3, AMZ1, ANAPC16, ANGPT4, ANKH, ANKRD11, ANKRD13D, ANKRD27, ANKRD33B, ANKRD44, ANKS1A, ANO6, ANO8, ANP32A, ANP32B, ANTXR1, ANXA6, AP1S1, AP2B1, AP3D1, APBA2, APBB1, APC2, APLP2, APOBEC3G, APPL2, AQP2, AQP5, ARF1, ARF3, ARFGEF1, ARHGAP10, ARHGAP25, ARHGAP26, ARHGAP29, ARHGEF10, ARHGEF10L, ARHGEF3, ARHGEF4, ARHGEF7, ARID1A, ARID1B, ARID3A, ARIH2, ARMC2, ARMC7, ARMC8, ARMC9, ARMH1, ARPC2, ARSB, ARVCF, ASAP3, ASGR1, ASPHD2, ATG13, ATP1A1, ATP5MC2, ATP6V0E1, ATP8B2, ATXN1, ATXN1L, ATXN7L3, ATXN7L3B, AVEN, AVIL, AVPI1, B3GALT4, B3GAT2, B4GALT4, BABAM2, BACH2, BAG6, BAHCC1, BAIAP2, BANP, BBS9, BCAP31, BCAS3, BCAT1, BCL11B, BCL2, BCL2L12, BCL2L14, BCL6B, BCL7A, BCOR, BDH1, BEGAIN, BICD1, BLCAP, BLVRA, BLVRB, BMF, BMP4, BMPR1B, BNC2, BPHL, BRF1, BRI3, BRSK2, BSN, BST2, BTBD1, BTBD19, BTBD7, BTBD9, BTN3A3, BTRC, BUB1, C10orf90, C10orf95, C16orf54, C19orf38, C1QTNF4, C1QTNF7, C1QTNF8, C1RL, C1orf52, C1orf53, C22orf15, C2CD2, C2CD4A, C6orf136, C6orf47, C6orf89, CA5A, CA5B, CA7, CABCOCO1, CABLES1, CACHD1, CACNA1F, CACNB3, CACUL1, CALHM2, CALR, CAMK1D, CAMK2G, CAMKK1, CAMTA1, CANT1, CAPZA1, CARD19, CARS1, CASKIN1, CASP6, CASP8, CASS4, CATSPERT, CBARP, CBFB, CBL, CBLN3, CCDC12, CCDC122, CCDC146, CCDC185, CCDC22, CCDC40, CCDC47, CCDC71, CCDC85C, CCDC88C, CCDC92, CCL26, CCN1, CCN2, CCNE1, CCNJL, CCNY, CCNYL1, CCSER2, CD101, CD109, CD226, CD28, CD58, CD68, CD74, CD9, CD93, CDC42, CDC42BPB, CDC42SE1, CDH4, CDHR1, CDKN1A, CDKN1C, CDKN2D, CDKN3, CDS1, CDYL, CEACAM16, CEBPA, CELF1, CENPM, CENPP, CERK, CERS6, CES3, CETP, CFAP20, CFAP90, CHADL, CHD6, CHD7, CHLSN, CHP2, CHRD, CHRM5, CHST11, CHST12, CHST6, CHST9, CITED4, CKLF, CLDN11, CLIP4, CLMN, CLMP, CLOCK, CLPB, CLPTM1L, CLTC, CLTCL1, CLUH, CMIP, CMSS1, CMTM7, CNDP2, CNMD, CNNM2, CNPY1, CNTFR, COG2, COL16A1, COL18A1, COL20A1, COL24A1, COL26A1, COL4A1, COL4A2, COL7A1, COL8A1, COL9A2, COL9A3, COPRS, CORIN, CORO1A, CORO1C, CORO6, CORO7, COTL1, COX10, COX14, COXFA4L2, CPD, CPEB3, CPT1A, CR1, CRABP2, CRACR2A, CREB3L2, CREB5, CREBBP, CRHR1, CRIP2, CRYAA, CSK, CSNK1G3, CSPG5, CSRNP1, CSRP1, CTBP1, CTBP2, CTDSP2, CTDSPL, CTNNA2, CTNNAL1, CTNNB1, CTNNBIP1, CTNND2, CTSA, CTSW, CTSZ, CUX1, CXCL3, CXXC5, CYB561, CYFIP2, CYP26B1, CYP7B1, CYSTM1, DAGLB, DALRD3, DAPK1, DAXX, DAZAP2, DBNDD2, DBX1, DCAF12, DCBLD1, DCHS1, DCHS2, DCPS, DCUN1D1, DDAH2, DDHD1, DDR1, DDX17, DDX6, DEDD, DEDD2, DEGS2, DENND11, DENND1B, DENND2A, DENND2B, DENND2D, DENND3, DENND4B, DGKA, DGKD, DGKZ, DHRS12, DHX16, DHX29, DHX34, DIDO1, DIP2C, DIPK2B, DISC1, DKK3, DLEC1, DLG1, DLGAP1, DNAAF5, DNAH3, DNAI2, DNAJB6, DNAJC5, DNASE1L1, DNMT3A, DOK1, DOP1B, DPF3, DPM2, DPP6, DQX1, DRC1, DRC10, DRC8, DSC2, DSCAML1, DSE, DSTYK, DTWD2, DUOX1, DUOXA1, DUSP1, DUSP2, DYNC1H1, DYRK2, E2F6, EAF1, EBPL, ECE1, ECM2, EDARADD, EDEM1, EEF1A2, EEF2KMT, EEFSEC, EEIG1, EFHD2, EFNB2, EFR3B, EGFLAM, EGFR, EHD1, EHMT1, EHMT2, EIF2AK2, EIF3K, EIF4H, ELF1, ELK3, EMC8, EMID1, EMILIN3, EML1, ENOSF1, ENPP6, ENTPD2, EP400, EPAS1, EPHB1, EPHB3, EPOP, EPS15L1, EPSTI1, ERAS, EREG, ERGIC1, ERI3, ERLIN1, ERLN, ESRRG, ESYT2, ETNK2, ETV5, ETV6, EVI5L, EVL, EXD3, EXOC4, EXOSC7, EZR, F2R, F2RL1, FAH, FAM131B, FAM167B, FAM193B, FAM222A, FAM24A, FAM91A1, FARP1, FAT3, FAXC, FBRSL1, FBXL13, FBXL19, FBXL4, FBXL7, FBXO2, FBXO4, FBXO42, FBXO44, FBXW11, FCER1G, FCHO1, FCHSD2, FERMT3, FES, FGD2, FGFBP2, FGFRL1, FHAD1, FHIP2A, FHIT, FHL1, FHL3, FILIP1L, FITM1, FKBP4, FKBP5, FLAD1, FLNC, FLOT1, FLT1, FLT4, FMN2, FMNL2, FNBP1, FNIP2, FNTB, FOXD4L6, FOXJ1, FOXJ2, FOXK1, FOXK2, FOXN3, FOXN4, FOXP1, FOXRED2, FPGS, FRRS1, FSTL1, FTH1, FTSJ3, FXR2, FYN, FZD5, FZD6, G0S2, GABBR1, GABRR1, GALE, GALNT2, GALNT6, GALNT7, GAMT, GAREM2, GAS7, GASK1B, GATD3, GCNT2, GCSAML, GDE1, GFAP, GFOD1, GGCX, GHDC, GIGYF2, GIMAP5, GIMAP8, GIPC1, GJB6, GLI3, GLO1, GLRX, GLUL, GMEB1, GMFG, GNA11, GNAI2, GNAO1, GNB5, GNG12, GNRH2, GOLGA3, GOLM1, GPANK1, GPD2, GPER1, GPR158, GPR31, GPR62, GPR84, GPRC5C, GPRIN3, GPSM3, GPX1, GPX3, GRAMD1A, GRAMD2A, GRB10, GRB2, GRIK4, GRIN2C, GRIN2D, GRK2, GSDMD, GSDME, GSR, GSTP1, GSX2, GTF2I, GTF3C1, GUCY1B1, GYS1, GZMM, HADH, HAPLN3, HAPSTR1, HCLS1, HCRTR2, HDAC1, HDAC3, HDAC4, HDAC7, HDLBP, HEATR5B, HELB, HELZ, HHIPL1, HIC2, HIP1, HIPK1, HIPK2, HK2, HLA-DMB, HLA-DPB1, HLA-E, HLA-F, HLX, HMCES, HMGA1, HMGN4, HNRNPUL1, HOXC4, HOXC5, HOXC6, HSD17B8, HSP90AA1, HSPB1, HTR3A, HTR3D, HTT, HYDIN, IBTK, ICA1, ICAM2, ICE2, IDH2, IDNK, IER3, IER5, IFFO2, IFI30, IFNAR1, IFNGR1, IFNGR2, IFRD1, IGDCC4, IGF1R, IGF2R, IGFBP2, IGFBP7, IGFL3, IGFLR1, IGSF11, IL12RB2, IL13, IL15, IL17D, IL17RE, IL18BP, IL1R2, IL1RAP, IL4R, IL6R, ILDR1, IMPA2, INF2, INMT, INO80, INPP4A, IPCEF1, IQGAP3, IQSEC2, IRF2, ITCH, ITGA1, ITGA4, ITGAE, ITGB1, ITGB5, ITM2B, ITM2C, ITPK1, JADE2, JAK1, JAK3, JARID2, JDP2, KANSL3, KAT6A, KAT8, KCNA3, KCNC4, KCNG1, KCNH2, KCNJ11, KCNQ1, KCNQ4, KCNV1, KCTD2, KCTD7, KDELR2, KDELR3, KDM2A, KDM2B, KDM4B, KHNYN, KIAA0930, KIAA1549, KIAA1614, KIF13A, KIF13B, KIF14, KIF26B, KIFC3, KIRREL1, KL, KLC1, KLF7, KLF8, KLHL23, KLHL26, KLHL31, KLHL36, KMO, KMT2A, KMT2D, KPTN, KREMEN1, KRI1, KRT6A, KSR1, L3MBTL2, LACC1, LAG3, LAIR1, LAPTM4A, LARP1, LASP1, LAT, LCLAT1, LCOR, LDAF1, LDHA, LDLRAD4, LENEP, LENG8, LETM1, LFNG, LGALS8, LGMN, LGR6, LHFPL2, LHFPL6, LHPP, LHX2, LHX8, LIF, LIMA1, LIMCH1, LIMD2, LIMK2, LINGO4, LLGL2, LMF1, LMTK2, LNX1, LOXL1, LOXL2, LPCAT1, LPIN3, LPP, LPXN, LRATD1, LRCH4, LRP5, LRPAP1, LRRC17, LRRC3B, LRRC69, LRRC74A, LRRFIP1, LSM2, LSM4, LTBP3, LUC7L2, LY6G5C, LYL1, LYN, LYPD6, LYRM1, LYSMD1, LZTS1, LZTS2, MACF1, MACROD1, MACROD2, MACROH2A1, MAD1L1, MADD, MAFA, MAFG, MAFK, MAK16, MAL, MAN1B1, MAN1C1, MAN2A2, MANEAL, MAP1B, MAP1LC3A, MAP1S, MAP3K11, MAP3K8, MAP4K1, MAP4K2, MAP4K4, MAP6D1, MAP7D1, MAPK12, MAPK4, MAPT, MARK2, MARVELD1, MAVS, MB21D2, MBNL1, MBNL2, MBOAT1, MCF2L, MCFD2, MCM2, MCPH1, MDC1, MED12L, MED13L, MED21, MEF2D, MEGF8, MEIS1, METRNL, METTL22, METTL24, MEX3D, MFHAS1, MFN2, MFSD12, MFSD2A, MGAT1, MGAT4B, MGAT5, MGAT5B, MGRN1, MICOS10, MICU2, MID1IP1, MIDEAS, MINDY4, MKLN1, MKNK2, MLLT1, MMP15, MNT, MOB3A, MPIG6B, MPO, MPP4, MPRIP, MRC2, MROH6, MRPL16, MRPL20, MRPS24, MSH5, MSI2, MSRA, MST1R, MSX1, MTA1, MTCL2, MTF1, MTHFR, MTNR1A, MTSS1, MTURN, MUCL3, MVB12A, MVB12B, MYB, MYBPH, MYCBP2, MYEOV, MYH10, MYH9, MYL6, MYL9, MYLK, MYO10, MYO1C, MYO1G, MYO9B, MYOM1, MYOM2, N4BP1, NACC2, NADK, NANOS1, NANS, NAPG, NAT1, NAV1, NAV2, NBEAL2, NCAM1, NCKAP1L, NCLN, NCOA2, NCOR2, NDFIP2, NDRG2, NDST1, NDUFAF3, NDUFC1, NDUFC2, NDUFS8, NECAB1, NEDD9, NEURL1B, NEURL2, NFAT5, NFATC3, NFIA, NFIC, NFIX, NFKBID, NFKBIE, NFKBIZ, NGFR, NHSL1, NINJ2, NIPSNAP3B, NISCH, NLK, NLRC5, NLRP1, NLRP7, NMNAT1, NOD1, NOD2, NOP14, NOP2, NOP58, NOSIP, NOSTRIN, NOTCH1, NOTCH3, NOTUM, NOVA2, NOXA1, NPC1, NPHP4, NR1H3, NR2C1, NR2E1, NR3C1, NRCAM, NRIP1, NRROS, NRXN1, NRXN2, NSD3, NSUN5, NT5C, NT5C2, NT5E, NTM, NTNG1, NUBP1, NUCKS1, NUDCD3, NUDT1, NUDT4, NUP153, NXF1, ODF2L, OGDH, OLFML2A, OLIG3, OPCML, ORAI3, OSBPL10, OSBPL5, OSBPL6, OSM, P2RX4, P2RY11, P2RY12, P2RY13, P2RY14, P3H1, P4HA2, PACRG, PACS1, PACS2, PADI2, PAG1, PAIP1, PAK2, PAK6, PALLD, PAMR1, PANX1, PARP15, PARVA, PARVG, PAX6, PBX1, PBX2, PCBP2, PCDHA12, PCDHA6, PCDHA7, PCDHB16, PCDHB8, PCGF3, PCGF5, PCNT, PCTP, PDE3B, PDE4DIP, PDE6B, PDE8B, PDGFB, PDPK1, PDXDC1, PDZRN3, PEA15, PEAK1, PELO, PER2, PEX14, PGD, PGM1, PHC2, PHF1, PHF11, PHF12, PHF21B, PHGDH, PHLDA3, PHLDB2, PHRF1, PHYKPL, PI4KA, PI4KB, PIK3CD, PIM3, PIP4K2A, PIP5K1C, PITPNB, PITPNM1, PITPNM2, PKN1, PLA1A, PLAAT2, PLBD2, PLCE1, PLEKHA2, PLEKHA4, PLEKHB1, PLEKHG3, PLEKHG6, PLEKHG7, PLEKHH3, PLEKHJ1, PLEKHO1, PLEKHO2, PLIN5, PLOD2, PLOD3, PLSCR3, PLXNA2, PLXNB2, PLXND1, PNKD, PNMT, PNP, PNPLA2, PNPO, POFUT3, POR, POU2AF3, PPAN-P2RY11, PPCDC, PPFIBP2, PPM1F, PPM1H, PPM1M, PPP1R10, PPP1R14A, PPP1R15A, PPP1R16A, PPP1R26, PPP1R3G, PPP2CB, PPP2R2A, PPP6R1, PPP6R3, PRAM1, PRCC, PRDM2, PRELID1, PRIMA1, PRKAA1, PRKACA, PRKAG2, PRKAR1B, PRKCA, PRKCE, PRKCZ, PRKD1, PRKN, PRKRIP1, PRMT3, PROM1, PRPF38B, PRPH, PRPS2, PRR12, PRR5L, PRRC2A, PSMA1, PSMB8, PTGR1, PTHLH, PTK2, PTK6, PTPN14, PTPN22, PTPN6, PTPRE, PTPRU, PWWP2B, PXDC1, PXK, PYCARD, PYM1, QTGAL, RAB1A, RAB24, RAB29, RAB31, RAB37, RAB42, RAB6B, RAB7A, RAB8B, RAC1, RACK1, RADIL, RAI1, RALB, RALGDS, RAP1GAP, RASA3, RASD2, RASIP1, RASL11B, RASSF5, RBM20, RBM45, RBM6, RBMS1, RBP1, RBSN, RCAN3, RCC2, RECQL5, REEP4, RELL2, RELT, RERE, REST, RFX8, RGL1, RGL2, RGMA, RGS14, RHBDL3, RHEB, RHOG, RIN2, RIN3, RNF167, RNF170, RNF185, RNF19A, RNF2, RNF214, RNF216, RNF34, RNF44, ROBO4, RORC, RPL27A, RPRD2, RPS18, RPS6KA2, RPTOR, RREB1, RSPH14, RTN4RL2, RUBCNL, RUFY1, RXFP3, RXRA, RYBP, S100A10, S100A4, S100A6, S100B, S100P, S1PR4, SACK1F, SAFB, SAMD14, SAMD4A, SAMM50, SASH1, SAT2, SAXO1, SAXO5, SCAMP2, SCARB1, SCHIP1, SCIMP, SCN4B, SDC3, SDHC, SEC14L1, SECTM1, SELPLG, SEMA3C, SEMA3E, SERF2, SERPINE2, SERTAD2, SESN1, SETD1B, SEZ6, SFMBT1, SFN, SFRP1, SH2B1, SH2B3, SH3BP4, SH3BP5L, SH3PXD2A, SH3RF1, SHB, SHBG, SHFL, SHISAL2A, SIGLEC10, SIGLEC15, SIK3, SIM2, SIPA1L3, SIRT5, SKI, SLA, SLA2, SLC12A6, SLC13A5, SLC15A3, SLC16A3, SLC17A5, SLC17A9, SLC19A1, SLC22A11, SLC22A3, SLC22A4, SLC25A32, SLC25A40, SLC26A1, SLC26A4, SLC26A9, SLC27A3, SLC29A1, SLC2A5, SLC2A6, SLC35B4, SLC36A1, SLC37A4, SLC38A1, SLC38A10, SLC38A2, SLC39A11, SLC43A2, SLC47A1, SLC4A8, SLC51A, SLC67A2, SLC6A11, SLC6A12, SLC6A6, SLC9A3, SLC9A7, SLITRK5, SLX1A, SLX1B, SMAD2, SMAD3, SMAD5, SMAGP, SMAP1, SMG6, SMURF1, SMYD3, SMYD5, SNRNP48, SNTB1, SNX20, SNX21, SNX29, SNX8, SNX9, SOAT1, SOAT2, SOCS1, SORBS1, SORCS2, SOWAHC, SOX13, SPART, SPATA12, SPATA3, SPATA32, SPEG, SPG21, SPI1, SPINDOC, SPIRE1, SPMIP4, SPN, SPON2, SPOP, SPRED1, SPRED2, SPRED3, SPSB1, SPTBN1, SPTBN4, SRCIN1, SREBF1, SRGAP1, SRRM1, SRRT, SSBP4, SSC4D, SSH2, SST, ST3GAL1, ST6GAL1, ST6GAL2, ST6GALNAC2, STAP1, STARD10, STAT3, STAU2, STIM1, STIMATE, STING1, STK10, STK17A, STK35, STOML1, STX1A, STX1B, STX6, STX7, SULT1A3, SURF4, SUSD2, SUSD3, SUSD6, SVOPL, SYBU, SYNGAP1, SYNJ2, SYNPO, SYT17, SYT6, SYTL3, TAB2, TAF1B, TAF4, TAL2, TANC1, TANC2, TAP1, TAPBP, TAPT1, TBC1D1, TBC1D10A, TBC1D14, TBC1D24, TBC1D2B, TBCD, TBKBP1, TBL1X, TBL1XR1, TBPL1, TBR1, TCEANC2, TCTA, TDRP, TEAD1, TEAD2, TEC, TECPR1, TEK, TENM4, TESC, TESPA1, TET2, TFAP2A, TFDP1, TG, TGFB1, TGFBR1, TGFBR3, TGFBRAP1, TGIF2, TGOLN2, THADA, THAP4, THEMIS2, THOC7, THRB, THUMPD2, THUMPD3, TIAM2, TIE1, TIMP2, TIPE1, TIPE2, TIRAP, TK2, TKT, TLN1, TLNRD1, TLR1, TLR2, TMBIM1, TMEM126A, TMEM130, TMEM140, TMEM145, TMEM154, TMEM163, TMEM178A, TMEM181, TMEM183A, TMEM196, TMEM223, TMEM255A, TMEM37, TMEM59, TMEM63A, TMEM64, TMEM94, TMPO, TMPRSS9, TMUB1, TNFRSF10A, TNFRSF1B, TNFRSF4, TNFRSF8, TNFSF12, TNFSF12-TNFSF13, TNIK, TNK2, TNNC2, TNS3, TNXB, TOLLIP, TOM1L2, TOMM20L, TOMM40L, TOX3, TP73, TPCN2, TPM4, TPPP3, TPRA1, TPST1, TRA2B, TRABD, TRAF1, TRAF3, TRAK1, TRAM2, TRAPPC5, TRERF1, TRIB1, TRIM13, TRIM14, TRIM26, TRIM27, TRIM56, TRIM69, TRIO, TRIP10, TRMT10C, TRNP1, TRPC4AP, TRPM6, TRPV2, TRRAP, TSC22D4, TSKS, TTBK1, TTC19, TTC39B, TTC7A, TTL, TTLL4, TUBGCP2, TUBGCP6, TULP2, TUT4, TXNDC11, TXNRD1, U2AF1, UBA7, UBAC1, UBASH3B, UBE2D3, UBE2QL1, UBE3C, UBR2, UBR5, UCN2, UCP3, UFD1, UGGT1, UGP2, UHRF1, ULBP3, UNC13D, UNC5B, UNC5D, UNKL, UPF1, USF2, USP10, USP22, USP3, USP30, USP36, USP7, VARS1, VASH1, VAT1, VAV2, VDAC2, VILL, VIPR2, VMP1, VNN2, VPS13D, VPS25, VPS37D, VPS45, VPS52, VPS54, VSIG8, VWA3B, VWA7, WBP1L, WBP2, WDFY1, WDR1, WDR43, WDR44, WDR59, WDR87, WFDC10A, WFDC9, WIPF1, WIPI2, WNT11, WNT5A, WNT7A, WRNIP1, WWC2, WWP1, XPO6, XRCC5, XXYLT1, YDJC, YEATS2, YIF1A, YPEL2, YPEL5, YWHAG, ZBTB12, ZBTB16, ZBTB17, ZBTB20, ZBTB22, ZBTB38, ZBTB4, ZBTB47, ZBTB48, ZBTB7A, ZBTB7B, ZC3H12A, ZCCHC8, ZDHHC1, ZDHHC22, ZEB1, ZEB2, ZFAND3, ZFHX3, ZFYVE28, ZGLP1, ZIC4, ZMIZ1, ZNF318, ZNF337, ZNF341, ZNF362, ZNF366, ZNF467, ZNF511, ZNF536, ZNF609, ZNF644, ZNF652, ZNF687, ZNF697, ZNF703, ZNF710, ZNF746, ZNF777, ZNF791, ZNF821, ZNF827, ZNF860, ZNF862, ZNHIT1, ZNRF2, ZP1, ZPBP, ZSWIM3, ZSWIM7, ZXDC, ZZEF1
